Paper: PMC9403397
Gene lists read by software from the paper's tables and supplementary files (Rummagene). Names were converted to human gene symbols, whatever the organism studied; row order is not kept.

Column: main.nxml--Gene_Symbol
Caption: scores greater than 1.5 were selected from the GeneCards database4 which was shown in **Table 1**  Lymphangiogenesis-related genes listVEGFCFLT4VEGFDCALCRLPDPNVEGFALYVE1KDRPROX1PTPN14SOX18PTGS2FLT1CCBE1ANGPT2FOXC2NRP2FGF2PGFTGFB1CCR7HIF1AHMGB1CXCR4POSTNCCL21VASH1SHHSTAT3ANGPT1NRP1ERBB2NR2F2CXCL12VEGFBHPSETEKHGFMETCEACAM1NFKB1NOS2S1PR1FOXC1PDGFBCLEC14ASMAD4IL17AITGA4IL7RTNFSIX1MMP9SMARCA4IL6MIR27BMIR9-1PECAM1MAPK14MCAMTYMPEDN1ITGB1PDGFAIL24TIAM1ECM1LIMS1NESCDKN2B-AS1ADMITGA9MMP2NFATC1TIE1
Genes (72): ADM ANGPT1 ANGPT2 CALCRL CCBE1 CCL21 CCR7 CEACAM1 CLEC14A CXCL12 CXCR4 ECM1 EDN1 ERBB2 FGF2 FLT1 FLT4 FOXC1 FOXC2 HGF HIF1A HMGB1 HPSE IL17A IL24 IL6 IL7R ITGA4 ITGA9 ITGB1 KDR LIMS1 LYVE1 MAPK14 MCAM MET MMP2 MMP9 NES NFATC1 NFKB1 NOS2 NR2F2 NRP1 NRP2 PDGFA PDGFB PDPN PECAM1 PGF POSTN PROX1 PTGS2 PTPN14 S1PR1 SHH SIX1 SMAD4 SMARCA4 SOX18 STAT3 TEK TGFB1 TIAM1 TIE1 TNF TYMP VASH1 VEGFA VEGFB VEGFC VEGFD
